Paper: PMC9998025
Source: Rummagene, which extracts columns of genes from supplementary tables. Genes are given as human symbols even where the study used another organism, and not in the table's order.

Column: 41392_2023_Article_1368.nxml--Unnamed_0; 41392_2023_Article_1368.nxml--Interleukin_log
Genes (10): IL18 IL9 IL13 IL10 IL17A IL27 IL5 IL6 IL15 IL7
